Paper: PMC11780130
Source: Rummagene, which extracts columns of genes from supplementary tables. Genes are given as human symbols even where the study used another organism, and not in the table's order.

Column: mmc1.xlsx-Supp_Data2-Unnamed_1
Genes (1758): DAPK1 PTPRJ SNAPIN NIBAN1 PLEC SAMD1 ATAD5 SLU7 AKT2 GARRE1 MTMR6 CEP55 MMP15 SIRT6 PRDM2 FYTTD1 TRPM7 SLC39A10 PDLIM5 POLD3 URI1 SLF2 PGRMC1 NOP58 SLC22A3 EPN1 EIF4G3 SFSWAP PBRM1 RPS6KA1 SENP3 PPA2 PPP1R14A BPTF NUP50 DSN1 NUP155 RBM26 EIF2A ZNF462 EPRS1 EIF3J TNRC18 LEMD2 ZNF574 ZKSCAN8 STRIP1 RIC1 IPPK CAP2 MCM6 PATL1 NUCKS1 MYCBP2 RPS15 PDAP1 PDLIM1 BICC1 CHAF1A TFIP11 PHF13 CCDC61 OSBPL3 RPL17 SDAD1 STX4 LARP7 PRPSAP1 TPD52 MAPKAP1 TCEAL4 PRKD1 CCNY TRIM47 PHRF1 BAZ1A CDK7 NSRP1 TRIO CAMSAP1 RPS3 IWS1 JUN LRRC47 RFC1 PDE8A PSD3 AFAP1L2 RLF MAP3K20 RPS27 TRRAP SYNE1 SHTN1 HNRNPC LYN PTPN12 PPAN DDX42 TKT ARHGAP35 PDCD4 PUM2 CHEK2 ICE1 SLC9A1 RAB7A FNBP1L FAM193A CCNK NHSL3 S1PR3 PSMC1 RRAS2 WWP2 RAB12 ROR1 ANP32A EP300 HTATSF1 VSIR SDE2 SMG1 HNRNPL SLC16A1 RBMX2 PACS1 HECW2 ADAM17 KSR1 SYNPO2 SP110 OSBPL11 EEF1G WDR59 ARAF GRIP1 SIRT2 INTS10 SNX17 POLR3E SNRPA MBD1 YBX3 NAA10 NACA SRSF10 TUT1 WDR44 BUD13 RCC1 EEPD1 EIF3B CAPNS2 PBDC1 ARHGEF12 RAPGEF6 ZFP91 NOP2 GSK3B CENPB CLIP1 GSE1 PRKDC SLX4 MACF1 POP1 ALPK2 RNF169 SNW1 SH3GL1 WASF2 SYNM HMCES H1-5 HDAC7 RPLP0 NOAZFP RAB34 IGF1R PCDH9 SCYL3 PNPLA2 COPRS ZNF318 MSL1 PRKAR1A SRSF6 ERCC6L TCEAL3 SH2D3A CRTC2 ZNF740 PGM2 VCL HDLBP RUNX1 WRNIP1 TSC1 SRSF9 ABL2 PHACTR2 TRIP12 FARP1 LIG1 AKT1 TRAPPC9 PHLDB1 PEA15 DNM1 C17orf75 TCF20 DNAH3 CIRSR PABIR2 RBM12B UTP20 ARHGAP21 TOM1L1 PI4K2A SNTB2 RRP1B MAPK3 ZDHHC14 HABP4 THOC2 EMD ZC3HAV1 CASKIN2 VIRMA HSPBP1 KAT6A ABCF1 MYO15B SSH1 ABI1 C12orf43 NUP98 RCOR1 PI4KA TLN2 RBBP6 KDM1B FMNL2 BIN1 RALY HACD3 EML3 EPS8L2 HSP90AA1 SRRM1 MPHOSPH8 EPS15 ALDH1A1 PAK2 MIGA2 STAT3 PPIG SLC4A1AP GRAMD1A PPP1R10 SMG8 SCAMP2 CSTF2 PDPK1 SCRIB PPM1H STMN1 PDS5B DSP IQGAP3 DNMT1 MAP4K4 MGA AHNAK2 LENG8 KDM5C ILF3 PML ANKZF1 ARHGEF16 SPAG9 AHNAK ELAC2 SEC61B ZFHX3 NKD2 MAVS MAP2K2 SPTAN1 LDLRAP1 TPI1 MTMR12 SCEL EIF4ENIF1 RAD23B ERF TMF1 NUCLEOLIN TRA2A NSFL1C GIT1 MAPK6 APPL1 ARFGAP1 TPR PKM ELL MLF2 DYNC1H1 NEMF RPL12 SGPP1 ZNF316 GPRC5B MACROH2A1 MTMR1 CUX1 CDKL5 GTF2F1 FKBP5 FAM76B PKP4 ACLY GLI2 HNRNPU MUC5AC RICTOR SAFB2 ZNF638 XPO4 MARF1 LMNB2 RPRD2 CHLSN USP31 ZNRF2 TTLL12 OXSR1 ADAR CAD TLE5 ASPH SVIL MIDEAS BCLAF1 MDH1 ATG4B ZNF280C CEP131 TNRC6A PKN1 TPD52L2 MARCKS UBE4B TEAD3 PSIP1 BRAF MVP PPP4R3A FRA10AC1 UFD1 CHD8 MTMR3 GSS TCEA1 DAB2 PAPOLG DBN1 PPP6R3 SRC AUP1 RBM14 PPP1R12A APC ARHGAP39 GTF3C1 SLTM THOC5 WDHD1 CBX1 AGAP1 PARG CLASP2 FAM53C HNRNPD PDZD8 ACIN1 SYMPK RNF213 PLEKHA6 DDI2 RRP8 PPP1R12C RRP12 CEP170 ARHGEF18 PGK1 LDB1 ASXL2 PJA1 R3HDM1 FOXP1 SPECC1L MYO18A NANS SIPA1L1 NSUN2 H1-2 CENPC EFHD2 BMI1 MYO9B SIRT1 LARP4B NOL8 RAB3GAP1 TRIM28 DARS2 RBM12 EIF3C SRGAP1 HSP90AB1 NCBP1 ANKRD11 HNRNPH1 CTR9 PROSER2 NHERF1 CCZ1B DDX23 SIN3A ATP2A2 ZNF281 SLK POLR2A CHAF1B HMGXB4 KMT2D TJP2 PHLDB2 WDR62 TP53BP1 ROCK1 CEP170B GTF2I YBX1 AJM1 XRCC1 UCK2 SRRM2 SND1 MED1 ESYT1 PDE4D KIF15 RSL1D1 TCF12 SRSF2 ARHGEF10 MTDH TMSB4X PHF3 GFPT1 STK10 C9orf78 TBC1D22B LUC7L3 SLBP TFAP4 STRA6 DDX46 CDC25B FNDC3A GFPT2 RGPD5 ARHGAP24 YWHAQ KANK2 GNAS PALM BRAP PTPN3 ANKLE2 RYBP GAPDH PTGES3 CTDP1 NMT1 MAP3K21 TCEANC2 TELO2 RBM33 ZCCHC8 G3BP1 WAPL ZMYND8 MARK3 PCF11 ESS2 KHDRBS1 ENO1 SPIRE1 MPDZ IRF2BPL ITGB4 SPAST C1QBP SRSF1 ARID4B WIPF2 PABIR1 JADE1 RASSF2 DNTTIP2 SHANK2 DIDO1 F2RL1 CEBPZ NUMB REXO4 MTFR1L CWC25 SF1 KIF21A JPT2 INTS3 SERBP1 CDCA3 TP53I11 RREB1 EP400 AGFG1 NAF1 SEPTIN5 PEAK1 ARHGAP12 FCHO2 OSBPL10 VDAC2 CNOT2 U2SURP FHOD1 ARHGAP11A BCAR3 BAG3 ZNF408 PIK3C2A UGDH EGFR PRRC2B GPATCH8 UTP18 SRSF11 SYNPO CDCA2 CDK2 CDC27 LARP1 PFKFB3 NUP35 ATP2B1 PKP3 CDK12 DIAPH3 KIAA1191 MAML3 EHD2 RSRC1 NUP153 TOPORS DNPH1 HSF1 CSNK2B MIA2 PLEKHA2 GTF3C3 KIF4A PIAS1 HDAC2 EIF5B HEXIM2 CSNK1D AFF4 SLX4IP CTNNB1 TNS4 STAM PRRC2C EIF3K JMJD1C EIF2S2 ARL13B FNDC3B PTDSS1 CARMIL1 ATXN2 MRTFA BAP1 SMCR8 ERBIN CHMP2B ARHGEF28 CDK13 CDC42EP3 DENND4C NMT2 SLC35B2 AIFM1 MEF2A RTN4 ITPR3 TARS1 GTF3C2 IGF2BP1 MOCOS DLG5 HIVEP1 CDCP1 DNTTIP1 ARFGEF2 ASAP1 SF3B2 RBM15B AP3D1 STUB1 BAG6 CCP110 PEAR1 GOLGA4 KPNA3 YTHDC1 UBAP1 ITGB1 CTU2 HAVCR1 SH2B1 AKR1B10 DYRK1B MARK2 RBM17 POLR1G CCNL2 BICD2 KNSTRN MYH10 HMGCS1 CEP350 ARID1A NUF2 PRPF38A BAIAP2 NSMCE3 NOL12 NUP107 MAP4 PGRMC2 GEM RALGPS2 ZNF576 NFATC2IP RNF25 SURF2 AJUBA USP54 KLF3 MYBBP1A PTPN14 CSF1 RBMX KANK1 ARHGAP32 PPFIBP2 ANAPC1 UTP14A NOL4L MYBL2 SNIP1 PRPF31 RBMS2 AKAP10 EVL PLEKHG3 SPECC1 ERC1 MAGED2 PNN AKAP11 PARD3 NUFIP2 RAPH1 TERF2 USP10 SACS RNF10 ELAVL1 NOP56 CCM2 MAP9 TSC22D4 KDM1A DCP1B GNL3L PSMF1 HDAC1 NONO STAU2 CHD9 KAT7 CPEB2 KBTBD11 FNBP1 ZC3H14 KANSL3 SF3A1 THOC1 CDC40 NIFK EPS15L1 TACC1 SIPA1 RPS6 EIF4G2 SYTL2 SUCO PRPSAP2 GATAD2B LYAR ESAM SMARCA1 ATXN7L3 PAPOLA MEPCE UBR4 INF2 TFPT ZC3H13 RIN1 UBA1 EHBP1 ECPAS ASMTL TOP1 HSD17B4 RANBP3 NUP214 STRN TRAM1 PPP1R9A PAXX SZRD1 PRRC2A ITSN1 WDCP BCKDK RPS2 SEMA4B MEF2D SYNJ1 DCAF8 AFTPH H1-4 MRC2 ELOA SRCAP MUS81 PIEZO1 ATRX AMPD2 CCDC25 PSMD2 NFIB CAVIN3 CTNNA1 TAF12 ANLN CDC23 POGZ TANC1 SORBS3 DTD1 BOD1L1 SMARCC2 ZSWIM8 TRPT1 LRRFIP2 LRRC41 AAAS CLIP4 FLNB FGD6 PDCD5 MAPRE3 NAV3 DDX21 MTX3 STK39 NEK1 AHCTF1 SCAF8 STK11IP UBA2 DNM1L C19orf18 GLIS3 SEPTIN9 FMNL1 GIGYF1 NHSL1 MYH9 RBM34 ARID1B RBM27 RBM25 COBLL1 HNRNPA1 ROBO1 STT3B NEK3 TMEM237 MIOS SMARCD2 WDR24 ITSN2 ACTL6A MRTFB CDC42EP1 CCDC137 NFX1 RUSC2 EIF4B DDX55 SUFU DOCK1 TRAFD1 NRG1 STARD13 TRIM3 FTSJ1 CREB1 HNRNPUL1 CDK11B EYA4 PDE1C EIF4A3 UCKL1 DKC1 LRCH4 THRAP3 SSB ABLIM1 BRF2 ARHGAP29 EDC4 WWC2 LAS1L HADHA WNK1 CRIP2 TPX2 LIMD1 SURF6 DHX8 TAB3 EPS8 ADD2 CDR2L SSH3 NAV2 FMN2 EEF1B2 EDC3 KPNA4 SEPTIN7 HSPA4 TMX1 IRS2 MICALL2 CETN2 TBCB HUWE1 ABCC2 BCOR RALGAPA1 ZBTB21 ADNP ARHGEF11 RAB3IL1 MBP BCL9L INTS12 CDK17 MIER1 TACC2 OCLN PRPF3 LYSMD2 PSMD1 NSD3 DDX54 HDGF ZNF579 CTDSPL2 RPGR PLCB3 LUZP1 TJP1 KDM2A AUTS2 TAF3 UPF1 MAP7D3 CD44 UBAC1 RNF20 SRF PSMA3 CSTF3 ANAPC4 C2CD5 PAGR1 ZZEF1 MTA1 CPSF7 ARK2N TAOK3 CD209 DIS3L2 PPHLN1 TNS3 NCK1 LBR SQSTM1 ZFC3H1 DOCK10 RPS6KB1 NOVA1 GGA2 PABPN1 NMD3 ANKRD17 GINS2 DNMBP PHF14 MYC SOS1 USP6NL DOCK6 LIN37 PARVA CD276 OSMR SLC12A2 H2AX SLC39A6 CENPU SUPT20H MAPK1 H1-3 PHKB HMGA1 NMNAT1 BAZ2A EPN2 DENND4A IRS1 MADD UBE2O ZNF185 ZNF800 USP7 ZNF106 PAK1 TMEM87A PWWP2A DYNC1LI2 PDLIM7 PPP1CB PWP1 FBXL20 HECTD1 ABCC4 FBXW9 TFEB FSIP2 NAA30 SSR1 NIPBL CNNM4 IQSEC1 SHC1 JCAD PHIP GORASP2 HSPB1 LPIN1 MORC2 MED24 CLASRP DVL1 MINK1 SACK1G NOB1 CDCA5 CTPS1 NIN CARS1 MECP2 GDAP1 SIN3B PSMD4 FOXK2 COPB2 EPHB2 PLEKHA1 ABCA1 TOR4A RPTOR SEC62 CC2D1A PFKP PRR14L SCML2 EML1 EZH2 SIK3 RTKN MACIR AKAP17A MYOF SYAP1 POU2F1 FBRSL1 ATG9A TBC1D5 NCOR1 YAP1 ZNF687 ZC3H18 SOWAHC TOP2B ANAPC2 DFFA RB1 COL19A1 ULK1 ZRSR2 RBM15 HEATR6 SYNRG PDS5A AKR1C3 WDR77 TXLNA CFL1 TMEM184B KIF13B RPL18A TAF6 VCPIP1 RPS6KB2 PARN MSH6 FAM234A PRP4K CCNL1 CBL RIN2 TSEN2 PTPDC1 NIBAN2 GEMIN2 DNAJB6 CCDC92 RAB11FIP5 CLASP1 SUGP2 AKAP1 ESF1 SMARCA2 MLLT1 SIPA1L3 VPS4B GPRIN2 CAST HYPK RAB11FIP2 PHF12 SAMHD1 PGM3 MVB12B ZYX CAVIN1 WDR47 DENND5B SPEN HTT NCBP3 CIAPIN1 DPYSL2 SAFB CASC3 NELFE SET SUPT5H TEX2 KHSRP LRRFIP1 RAI14 KIDINS220 WFS1 RMDN3 BAG4 DDX50 NDRG1 WASHC2A UNG TTC28 PKP2 HPS5 TRIM16 OTUD5 C1orf35 OTUD4 DHX16 HMGN3 SAMD4B GRAMD1B MAPKAPK5 BAIAP2L1 EML4 RPP30 CCNYL1 PRPF38B EIF3G ATAT1 SH3KBP1 ZNF532 BYSL CCNE1 INCENP PIK3R4 TSLIG2 CCDC97 PAN3 CHCHD3 RETREG2 CAVIN2 SLC4A7 ATXN2L KIAA1143 SMG9 NUP188 DENND1A SF3B1 F11R UFL1 RNF214 PXN LYSMD1 SETD2 BAZ1B XPC CBX4 ALMS1 IBTK ABCC1 DCBLD2 EIF4G1 TBC1D25 NEDD4L CTAGE1 TRIM56 GPKOW CAMSAP2 FAM117B EIF2AK4 EEF1AKMT2 PHC3 TAF1C SART1 PTGFRN RSBN1 DBNL CNOT12 DNAJB2 PUS1 R3HDM2 DPYSL3 PCM1 SRPK1 RAP1GAP FASN KLRG2 TFAM ARHGEF17 SRP72 MDC1 ITPRID2 TFDP2 TEPSIN CBX8 RIF1 BACC1 TFE3 HSPD1 DDX20 AFDN KMT2B DDX51 TLE4 MYO1C CCDC43 ARHGDIA KIF18B ATXN1L REPS1 TCOF1 ISCU ARL6IP4 TRIM25 NME2 PACSIN2 ZDHHC18 SLC7A11 TUT7 MAPRE1 GOLGA1 DDX17 WDR70 GCLC UNK BRF1 PPP1R15A EFR3A WIZ EPB41 PTBP1 ADCY6 SKIC2 RPL13 ATF2 PALM2AKAP2 EIF5 RTN4R ANKRD54 SEPTIN10 RFFL SSRP1 TMEM245 TLN1 PRPF40B PPP1R9B MED12 SMTN GPATCH4 MAST4 DNAJC21 ERRFI1 GTF2F2 UBE2J1 STIM1 TMOD3 SON PPP6R1 G3BP2 PGM2L1 KNOP1 MARCKSL1 PNPLA6 CCDC82 INO80B CDC20 MFF MON2 MISP PGAM1 TBC1D9B OSBP RIC8A SH3RF1 FYCO1 TMCC1 NELFA TOP2A GPRC5C CTNND1 BASP1 NOPCHAP1 INTS1 MAP1S VCP KGD4 AKAP13 USP8 TES ANXA2 NKTR SUPT16H FOXL2 OTUD7B ZDHHC5 FTSJ3 TOR1AIP1 NES LMNA SCAMP3 SEC63 CSRP1 USF2 RBM39 SENP1 SP3 DIP2B NCOR2 MAP7D1 CCDC88A DHCR7 AP2A1 MCMBP RRAGC PELP1 PCNP NCAPG NOC2L TACC3 GOLGA5 NUP210 PTPN13 DAP AKAP12 ATF7IP AKAP8L EGLN1 EMSY CHD4 PARP4 PCBP1 PRKCA VPS50 WAC EAF1 SH3D19 CEP72 FUBP1 SETX DCAF1 HID1 ZFR ATG2B VDAC1 REEP4 ASPSCR1 FNBP4 RAD50 CDC42BPB GPBP1L1 DLG4 CCDC6 TRIP6 GPALPP1 TBC1D4 ENAH ARHGAP17 LARP6 MIB1 JPT1 GTF3C4 SP100 MATR3 KIAA1549L PPP1R18 ERCC5 RSRC2 DENR DOCK9 C19orf33 BMP2K CDKN2AIP ADD1 RRBP1 LIN54 ZNF830 USP36 PTDSS2 AVEN NBN DDA1 RASGRF2 NCAPH FOSL2 WDR43 TGOLN2 ADAM9 NFIL3 CENPO CDV3 HCFC1 XPR1 FIP1L1 NEBL CBX3 PKN2 ABI2 MTCL1 PPFIA1 SCAF1 GBF1 MET ARPC5L ZC3HC1 CENPV CLK2 WDR33 WDR3 PDP1 PPFIBP1 PI4KB SCAMP1 BRWD1 TNIP1 MAP7 EPHA2 U2AF2 TAOK1 HMGN1 PNISR KLC4 PCNX3 CHRAC1 NFIC PRKCD PALLD BNIP3 NCAPD2 GCFC2 VWA3B LENG1 RBM6 AXL C1orf116 DDX24 WWC1 SPICE1 PUM1 PAK4 SRA1 MTSS2 CHAMP1 RERE CELSR1 WDR55 AFAP1 ANXA1 ZNF622 TLE1 CD2AP EPB41L2 ARID4A STIP1 ZRANB2 POM121C ZNF609 SCAF11 PRPF40A NFKB1 NPM1 SPTBN1 MED19 RRP36 FLYWCH2 ATAD2 FOXJ2 MRGBP MAP4K5 PARP1 CARHSP1 BCLAF3 LASP1 PTPN2 EEF1D ATP7A CIC KIF16B CTTNBP2NL CENPA SRSF4 MAF1 ATRIP SUMO2 ZC2HC1A DHX29 SCLY NUDC MICALL1 TMPO ARHGAP5 STAG2 TOMM70 RBM10 PPP1R3D RPS29 LMO7 KLC2 CXorf38 ZNF217 TAF9 DOCK5 NUMA1 PCYT1A PRKRA HMGA2 MAST2 RPUSD1 GRK2 RALGAPB NPHP4 IGF2R WWTR1 PNKP TIMELESS EXOC7 HAUS6 MYO5A RAB8A HP1BP3 KMT2A ZFP36L1 NASP RAI1 USP24 SOCS6 SACK1H CNKSR2 TERF2IP TRIOBP KCTD15 YRDC RABGAP1 IRF2BP2 CLNS1A ZBTB7A ZC3H4 NUP160 FOXK1 USO1 MCM3AP LIG3 GPI PTPN21 CTTN BCAS3 YLPM1 DMTN WDR20 KIAA1671 RBM8A PFKFB2 SH3PXD2B HNRNPUL2 UBTF TGFB1I1 WDR48 ENPP7 GPRC5A EXOSC9 STAMBPL1 EHBP1L1 ABCC3 FLNA ING4 TJAP1 PRAG1 FKBP15 MYEF2 EIF4EBP1 RPS3A IARS1 SLC3A2 ASAP2 LIMA1 RILPL1 HJURP RPS6KA3 PRKAB1 MAP7D2 DEK XRCC6 KRI1 SP1 DCAF10 RPL22L1 ZC3H11A PLEK2 NOLC1 SEC31A STRN3 SRRT SLC38A1 ZKSCAN1 GAB1 JUP CEP128 IGF2BP3 API5 RSF1 RHBDF2 KTN1 SGTA ZNF768 POLA2 KDM2B KDM3B PRR12 ASH1L MKI67 YTHDC2 NHS PLEKHA5 USP16 DMAP1 CAV1 SNRNP70 RPL24 MCM3 TMEM115 STXBP5 LEO1 FXR2 PGM1 ZFYVE19 SLC26A2 VASP SMC4 TTC33 KIF23 FGD1 BNIP2 NFRKB FLII FAAP100 DOCK7 PMS2 SRFBP1 TMEM131 CAAP1 GIGYF2 PLA2G4A TBC1D10B LUC7L2 COIL CWC22 WRAP53 DAXX TP53RK CNTNAP4 BRD9 ATN1 MAPRE2 ZNF592 ARHGEF7 MPRIP NR3C1 PYGO2 RPS8 DYNC1LI1 PHLDA2 MCM9 MAP3K7 AKT1S1 TP53BP2 TMEM214 TRIP10 HDAC4 SMARCC1 ZC3H8 EIF3A OGFR MAP1B SEC16A ELF1 AAK1 PTK2 NF1 AP3B1 USP15 PPP1R35 APIP SPRY4 LSM12 LIMCH1 DNAJB14 LSM11 PCIF1 ARPP19 ACTR8 MICAL3 ACAP2 RBM7 UBAP2L ZNF326 CD2BP2 DCP1A RASAL2 LARP4 PHF8 MEX3C RAMAC NCKAP5L PLEKHG2 XRN2 MLPH CDK16 H3-4 ARHGAP23 IRF3 NCAPH2 TSC2 H1-10 NAP1L4 CCDC86 PHF2 LSM14A SCRN2 ZNF280D CLN3 PDHA1 BUB3 MAP4K2 GYS1 RPRD1B RAPGEF2 BRD4 CARMIL2 METTL1 RANBP2 DDB2 UIMC1 BCL2L12 OPTN IRF2BP1 RAB11FIP1 CANX MAP3K2 HNRNPK LRWD1 MCM2 MTFR1 RPUSD2 STK3 CLINT1 TRIP11 EPB41L1 NTHL1 TP53 IMPDH2 TANC2 NF2
